Paper: PMC2644817
Gene lists read by software from the paper's tables and supplementary files (Rummagene). Names were converted to human gene symbols, whatever the organism studied; row order is not kept.

Column: pone.0004653.s001.xls-Sheet1-Gene
Caption: a slightly modified version of the groups developed by the NICSNP Candidate Gene Committee. (**Table S1**)  (0.04 MB XLS)  Click here for additional data file
Genes (357): ACP1, ADCY1, ADCY2, ADCY3, ADCY4, ADCY5, ADCY6, ADCY7, ADCY8, ADCY9, ADD3, ADH1A, ADH1B, ADH1C, ADH4, ADH5, ADH6, ADH7, ADORA1, ADRA1A, ADRB2, ALDH1A1, ALDH1A3, ALDH2, ANKK1, AOX1, ARRB1, ARRB2, ATM, AVPR1A, BAG1, BDNF, CACNA1G, CACNA1H, CACNA1I, CALM1, CALM2, CAMK1, CAMK2A, CAMK2B, CAMK2D, CAMK2G, CAMK4, CASK, CCK, CCKBR, CDC37L1, CDH10, CDH6, CES1, CHRM1, CHRM2, CHRM3, CHRNA1, CHRNA10, CHRNA2, CHRNA3, CHRNA4, CHRNA5, CHRNA6, CHRNA7, CHRNA9, CHRNB1, CHRNB2, CHRNB3, CHRNB4, CHRND, CHRNE, CHRNG, CLOCK, CLTC, CLTCL1, CMKLR2, CNR1, CNR2, COMT, CREB1, CREBBP, CRH, CRHR1, CRHR2, CTNNA3, CTSB, CTSC, CXCR4, CYP2A6, CYP2B6, CYP2C19, CYP2D6, CYP2E1, CYP2J2, DAO, DAPP1, DBH, DBI, DDC, DNM1, DNM2, DRD1, DRD2, DRD3, DRD4, DRD5, DUSP10, DUSP4, DUSP5, FAAH, FBXL17, FDFT1, FKBP5, FMO1, FMO2, FMO3, FMO4, FMO5, FOSB, FTO, GABBR2, GABRA1, GABRA2, GABRA3, GABRA4, GABRA5, GABRA6, GABRB1, GABRB2, GABRB3, GABRD, GABRE, GABRG2, GABRR1, GAD1, GFAP, GHRL, GPR3, GRIA3, GRIA4, GRID2, GRIK1, GRIK2, GRIN2A, GRIN2B, GRIN2C, GRIN3A, GRK3, GRK6, GRM1, GRM2, GRM3, GRM4, GRM5, GRM6, GRM7, GRM8, GRPR, GSTM1, GSTT1, HSP90AA1, HTR1A, HTR1B, HTR1D, HTR1E, HTR1F, HTR2A, HTR2B, HTR2C, HTR3A, HTR3B, HTR5A, HTR7, ITGB3BP, ITPKB, JAK2, JAK3, JAZF1, KCNA10, KCNA3, KCNA4, KCNA5, KCNAB1, KCNAB2, KCNB1, KCNB2, KCNC1, KCNC4, KCND1, KCND3, KCNG1, KCNG4, KCNJ1, KCNJ10, KCNJ12, KCNJ13, KCNJ15, KCNJ16, KCNJ2, KCNJ4, KCNJ5, KCNJ6, KCNMA1, KCNMB2, KCNMB3, KCNMB4, KCNN2, KCNN3, KCNN4, KCNQ2, KCNS1, KCNS3, KCNV1, KCNV2, KMO, LEP, LEPR, MAOA, MAOB, MAP2K1, MAP3K4, MAPK1, MAPK4, MAPK7, MC2R, MC4R, MOBP, MPDZ, MYL2, MYL3, MYL4, MYLK, MYLK2, NAT1, NAT2, NCOA1, NFKB1, NPY, NPY1R, NPY2R, NPY5R, NR1I3, NR3C2, NR4A2, NRCAM, NRXN1, NTRK1, NTRK2, OGG1, OPCML, OPRD1, OPRK1, OPRM1, PAK5, PBX2, PDYN, PENK, PICK1, PIK3C2G, PIP4K2A, PLP1, PNOC, POMC, PPID, PPP1R1B, PRKAR2B, PRKCE, PRL, PRLR, PTEN, PTGS2, PTK2, RARB, RELN, RORB, RXRG, RYR1, RYR2, RYR3, SCG5, SCN10A, SCN11A, SCN1A, SCN2A, SCN2B, SCN3B, SCN4A, SCN4B, SCN5A, SCN7A, SCN8A, SCN9A, SIRPA, SLC12A6, SLC18A2, SLC1A1, SLC1A2, SLC1A3, SLC39A8, SLC3A1, SLC6A1, SLC6A11, SLC6A2, SLC6A3, SLC6A4, SLC8A1, SLC8A2, SLCO3A1, SNCA, SNX5, ST13, STIP1, STX11, STX12, STX16, STX17, STX3, STX5, STX6, STX8, SUZ12, SYT1, TACR3, TAS2R16, TAS2R38, TAS2R7, TDO2, TF, TFRC, TH, TNK1, TPH1, TPH2, TRPC7, TRPV1, TRPV4, TSPO, UGGT1, UGGT2, UGT1A10, UGT1A5, UGT1A6, UGT1A7, UGT1A8, UGT2A1, UGT2B10, UGT2B17, UGT2B4, UGT2B7, UGT8, VAMP1, VAMP2, VAMP4, VAMP5, VAMP8, VAPA, VAPB, VPS13A, ZNF133, ZNF622
